Paper: PMC12037556
Source: Rummagene, which extracts columns of genes from supplementary tables. Genes are given as human symbols even where the study used another organism, and not in the table's order.

Column: fimmu-16-1567793.nxml-Table_1-signature
Genes (19): ABCA4 ATP8B3 CNTN1 COL22A1 DLK1 FAM110C ISL1 LDHD NKAIN2 PAGE1 PLA2G3 PLA2G4A PTGS2 PYROXD2 SLCO1B3 SPRR4 TLDC2 TMPRSS11E TSPAN2
